Source: Rummagene, which extracts columns of genes from supplementary tables. Genes are given as human symbols even where the study used another organism, and not in the table's order.

Genes (8): NF1, MGMT, PTEN, PDGFRA, IDH1, TP53, EGFR, AURKA
Column: Supplementary_Data.pdf-0-Unnamed_0; Supplementary_Data.pdf-0-Unnamed_1

Paper: PMC11024889
